Paper: PMC4745829
Source: Rummagene, which extracts columns of genes from supplementary tables. Genes are given as human symbols even where the study used another organism, and not in the table's order.

Column: ijn-11-543.nxml--Batch_number
Caption: Data in **Table 2**  Characterization of the prepared glimepiride loaded Zein nanoparticlesD10 (nm)F1F2F3F4F5F6F7F8F9F10F11F12F13F14F15F16
Genes (10): F10 F12 F5 F7 F9 F8 F2 F3 ATP5PF F11
